Source: Rummagene, which extracts columns of genes from supplementary tables. Genes are given as human symbols even where the study used another organism, and not in the table's order.

Genes (19): LMNTD2 PHGDH SLC25A22 TCF3 PPP1R36 GPRC5C FGFR3 CAMK2B ICA1L MAP2K5 C19orf81 TUBA1A MAGEC1 MAGEB1 ERICH5 PIWIL4 APBB1 UTF1 HLA-DPA1
Column: 41422_2018_Article_99.nxml--Ab_name
Caption: UTF1GFRα1FGFR3Ki67MAGEB1PPP1R36CAMK2BPHGDHERICH5PIWIL4TCF3APBB1C19orf81GPRC5CICA1LLMNTD2MAGEC1TUBA1AMAP2K5HLA-DPA1SLC25A22

Genes (1122): RACGAP1 SSX1 ZFC3H1 POLR2F PRSS50 APMAP CD2BP2 LEPROTL1 LAPTM4A RAD54L2 CHRAC1 SPESP1 METTL26 SNRNP27 SNRPA CKB COX7B TACC1 TIMM17A FEN1 TMSB10 SQSTM1 SYCE1 HNRNPH1 TRIAP1 P4HA1 MED31 SAP25 MEIOSIN ZWINT CDK1 PLEKHJ1 YEATS4 GAGE2A WDR90 NSD2 MIER1 CD99 EMC2 FXN ETV7 NFATC3 WDR3 SCML1 STMN1 CETN3 CENPC AURKAIP1 BSG CDCA5 HMMR F12 COA3 CTSL ANKRD31 BOLL PPIB NDUFB5 PBK MZT2B HSPA9 RPL41 FUOM DNAJC21 ZNF593 MED7 ZNF207 TMEM216 COPS8 SRSF10 WEE1 DYNLT1 CIRBP DDOST DYNLT2B UQCRH C9orf78 CHEK1 KCTD9 TBL2 CCDC25 STARD7 KHDRBS1 NMRAL1 SCRN2 STEAP1 SDHD VAPA CYC1 OSBPL8 TUT4 EXT2 MECR RAD51AP1 NDUFA13 PRKAR2A ANP32B TUBA3D GOLGA4 ZNRD2 GOLM1 RAMP2 PEG10 SNRPD2 ARHGAP29 SGO2 TMED4 SF3B3 IFT54 LTBP3 GLT8D1 SUMO2 KMT5B TM7SF2 GSKIP CFDP1 LTV1 ECT2 MANF RANBP1 UBE2Q2 IFT20 DFFA OAZ2 CBX1 MACROH2A1 TEX11 HNRNPA3 TMEM52 MZT2A CRK CNPY3 PDPK1 EIF4E2 NT5C DDX46 CNTRL CHD3 NAA20 THOC7 NME1 CEP41 NASP KNOP1 PSMG1 PSMB3 UPF2 COQ10A DRC8 INTS14 TINF2 CCDC24 AMN RIF1 BRCA1 CEP85 PSMA4 TXNDC15 AHI1 DCAF4 FANCI RCHY1 CDCA7 TAF12 SSR4 COA4 EIF3K BBS4 DCAF6 EPCAM GTF3C6 ING2 SS18L2 POLR2K ZNF711 NCSTN PYURF ANKRD39 GTSE1 TFRC TEX9 SYCP2 HDHD5 TMEM258 FANCA CNIH1 NDUFB1 TUBA1C SMIM20 MEST RWDD1 REX1BD ATPAF1 TSR2 POLR1F EMC4 RRM2 GAR1 CCPG1 PPIA MTFR1 TSR1 COX20 DNAJC9 TMX1 DPH2 EXOSC5 SSR1 HLTF ZNF136 PSMC4 NUS1 TEX19 HDHD2 SMC6 MGA SPC25 SLC39A1 HIKESHI DDX39A HOOK2 CFAP300 LYRM9 PCNP CNOT6 DAD1 CT55 HNRNPC CLSPN GGA2 R3HDM2 PIGK HMGB2 EXOSC3 TMED10 CDC37 DNAJC19 FANCD2 DPEP3 SAR1B ATP5F1E HNRNPUL1 ESF1 CENPF SELENOT LAGE3 GANAB UBE2S ABCE1 RPL7L1 SYCE2 PSORS1C1 TMX4 PRC1 VCX NMT2 GPANK1 HMGB1 PNO1 MNAT1 CENPM ATF4 KIDINS220 DMKN RBBP4 VAMP7 PPP2R3C NCAPG CLNS1A SUV39H2 UFL1 RBM3 HNRNPR SRSF3 CLSTN1 CHCHD10 TPR RHEB CBX5 CDKN2D ARHGAP5 NUSAP1 ZCCHC9 ATP6V0E1 CT45A10 CHGB NSF MPHOSPH10 FASTK DENR ANKS3 SNRPB UBE2R2 CHCHD1 SNRPC TMEM59 ANTKMT SUN1 LPCAT3 FBXW2 C17orf75 MAJIN MSH6 LSM6 MLEC CD2AP CREG1 ATP5MF DNPH1 RPP25L SLC35B2 PPP1R14A CEP135 LARS1 GTPBP4 LETM1 VCX3B SAE1 ENOPH1 MBD4 NPM1 SYCE3 RRP1B DHX36 CD63 ECH1 PRDX4 NOP56 HACD3 SELENOH PPIL1 CCZ1 AAMDC SNAPIN LYRM2 EIF2S1 AGTRAP UBA3 HSPA2 TMEM230 COX6A1 SMARCC1 RPA3 DCTPP1 UBN1 SLF1 TRIM44 PTPRA PCOLCE ACTL8 TYMS TMEM256 TUSC3 HMBS ZNF280B RNF6 ZC3H15 TM2D1 TMEM107 PAXX SNRPE MPC1 FAM76A DNAAF5 HTRA2 PRPF40A SELENOS MRPL15 SNX6 REXO4 PDHB SORL1 CDT1 SLC25A4 POP5 WDR83OS MAPKAP1 NUCB1 EIF2AK1 PA2G4 GOPC NUP107 TM9SF3 SNX2 DHFR HDAC1 HIBADH VCX3A AFG3L2 ROMO1 FDX1 TUBB4B CDK12 SRSF5 CFL2 RAB1A CALM2 DYNC2I2 SENP1 SRI APLP2 SNRPD3 SEC61B NDUFA3 DEK KCTD20 NDFIP2 NUDT9 MTERF3 PEBP1 H1-0 USP1 RPIA UBE2V2 RTN3 PRP4K TMED9 EIF3I APP ANAPC11 PIM1 NUDT16L1 CCDC137 SLC31A1 TMEM208 RHNO1 SEC22C HERC5 PPM1G GRWD1 FAM9B SSR2 LRRCC1 LRRC41 MCFD2 SCML2 TMEM248 VPS36 SLK HSD17B10 CENPW TSLIG3C EEF1AKMT2 HMCES PAGE1 CALR PPP1CC HACD2 SRRM1 ARL6IP1 RIBC2 PRELID1 SDHC TUBA3E MPHOSPH8 SRSF7 H2AC1 ACBD3 RCN2 SMIM13 IFRD2 CISD3 TMPO TRA2B SMARCC2 YIPF6 COX7A2 MCM5 ERG28 MRPL12 LEMD3 MRPS34 FMR1NB RBM28 MIF CLN5 DYNLL1 MICOS13 PREB CYSTM1 NDUFAB1 DAZL RPS27L TMED2 ANAPC13 TRAPPC8 CHRNA5 BAZ1B URI1 PSPH POLR3H RAB5IF NUCLEOLIN MEIOC TM2D2 ANP32E RBM26 CCNA2 SLC30A5 EIF2B1 HNRNPH3 SRSF9 NDUFS5 C1GALT1 MKI67 DCK MEI1 TIPIN TUBG1 H2AX CIAO2A ENOSF1 PDAP1 NDUFC1 TULP3 POLR2H CDCA8 HNRNPD SPACA9 ZWILCH TAF11 ITGB3BP NUP62 OSTC HYOU1 CENPV UQCRQ MAP7D2 WDR76 CYP20A1 ASAH1 ARL6IP6 MSH2 ACADVL RHOT2 KNL1 TMEM106C TXN SYNC PRR13 CENPH BLTP3B ABCF1 ESX1 ADISSP ANKRD36C ZRANB2 LSM8 RB1CC1 RPS8 TMEM50B DMRTB1 PIGP LMNA PCID2 TMEM33 COA1 KIF5B SNRPD1 ZNF544 EI24 HDIP1 TTC3 NDUFV3 DESI2 MOB1A CD46 ILF2 PDCL2 COMMD8 SQLE SHARPIN DTD1 CUL5 MDN1 PSPC1 CCNDBP1 RPE BET1 TMED7 PRCC TMBIM6 NCAPH2 C15orf40 SRSF1 SNRPB2 PPP5C DLGAP5 UQCC5 C5orf24 NSRP1 ZMAT2 ISCU BRIX1 ARL1 COPS7B CCDC47 SMCHD1 DPP7 KRIT1 IPO7 CCS MDK TCERG1 PKMYT1 BFAR YIPF4 ZNF280C IFT22 ARID1A VMP1 MED30 CDK4 PRAME HTATSF1 GMNN GPAA1 RNF141 CALM1 SFPQ PRPF31 MFAP1 TKTL1 IFI27L2 DERL3 DCPS QTRT1 ARL16 ANKRD26 NEK4 RIC8A KDM5A SPINT2 GOLGA7 MPDU1 AP3S1 GABPB2 TIGAR SHCBP1 NOL8 MISO1 MAD2L1 UGT8 GET1 U2SURP SMC3 NARS1 ANAPC5 CAMLG DHRS13 MESD RHBDD3 SINHCAF ZNF800 PCMT1 ARIH2 TOPBP1 LTAP1 TMEM138 CSNK2B TIMM22 ACAT1 RFC2 ST3GAL5 FBXO3 PAICS NOP10 TMCO1 ZCCHC17 BLOC1S6 MYBBP1A NOC3L NPTX2 SRSF4 UNK CLTA RBM39 SARAF NEDD8 PAIP1 ORMDL1 MRPL18 UIMC1 VPS29 VCX2 STAG3 EEF1E1 MND1 ERP29 CCND1 P4HB CKS1B POLR2E HBQ1 PLK1 CENPA COX17 VDAC3 CSNK1A1 ARL2 PAK1IP1 YWHAQ NIFK CENPU KRTCAP3 ITM2B GINS2 NUMB C21orf58 CKAP2 PCLAF GPATCH8 NPC2 RPS26 TCTN1 KLHDC2 UBE3A SIL1 TK1 SPCS1 DUT MIEF1 C1D ATP5MC1 CGREF1 TBCA IDH1 SEC11C ISOC1 CASP8AP2 RBIS TSEN2 PIGX CRELD2 DPY30 ZFYVE9 SSX3 TRA2A VRK1 IDI1 TMX2 PGRMC1 AKAP9 CCDC152 BRD8 DDX21 MAP7 MTMR6 NDUFC2 DPCD RTN4 HINT2 CHID1 PGP SDF2L1 SPDL1 HNRNPA0 ARMH1 RPA2 MCM7 AUP1 MRPS26 NFATC2IP SYCP3 SERBP1 JADE3 PSMB2 SEC11A DDX10 DNAJC3 ALKBH2 SKA2 SNRPF ANKRD11 MTDH DSN1 NUDT3 RTF2 SIVA1 GIGYF2 RPL22 POLR2D MEIOB WIPI2 PNMA5 TASOR2 CT47B1 CSPP1 ORC6 PRMT5 TRAM1 MAGOHB PRDM2 HIRIP3 PRPF38A APRT YWHAE TCL1A RPL23 TERF1 RBM8A BOLA3 PPT1 LIMS1 MCM2 WDR77 TPRKB CPSF6 EIF4G2 NUP58 USP47 CTNNB1 TSEN54 UBE2C TRIP13 PLA2G12A EPRS1 GDI2 GNPTG SRPRB ASPM SLC25A11 DIDO1 EIF2S2 CMC2 ZNF302 CDC6 OS9 CTBP2 SPEN GDE1 NGDN NDUFA6 HSBP1 HSPA1B TIPRL CANX PIGT PSMA2 NAT10 E2F1 HSP90B1 PIAS2 C12orf57 MRFAP1L1 FAM219B PGK1 DNAJB9 BTG3 LMLN SMC1B PNMA1 PDIA6 FARSB MT-ND3 GJC1 ATF6B PRKDC BUB3 LMAN2 TIMM29 STMND1 MRPL1 MAPK6 DBI RAB11A UBE2T TM7SF3 MRPS16 ARF1 MRPL24 CCDC90B ERLEC1 CDC45 ANKLE2 DERL2 H1-2 BRCA2 HPRT1 H4C3 GNL3 HSPA14 TTC1 MRFAP1 C11orf58 ANKIB1 THAP7 CFL1 FBXO25 TIMM13 TOP2B GTF2H2 ICE1 SNX3 ERI2 NRIP3 RBM44 HMGN1 LLPH FBLN1 CEP290 MDM4 NUTF2 EWSR1 ESCO2 POLD3 KDELR2 JTB TRAPPC1 KIF20B STMP1 CTCFL TP53I13 GAGE1 METAP2 TMEM167A PABIR1 PRIM1 COA5 POLR2C DKC1 EPB41L2 LAMTOR1 NENF ABHD14A PIGS DMRT1 REEP5 DNA2 HAUS6 SMC4 NDUFA11 LY6K SUZ12 PRKD3 HORMAD1 MYLIP SRP9 SFR1 AHCTF1 DHX29 PFDN6 SLBP MRPL13 GCSH TIMM8B RCL1 EPB41 RNASEH2A HNRNPAB C5orf47 TUBA3C CNTLN TMEM9 ATRAID ERGIC3 SON PTMA CALM3 CAPZA1 CHAF1A GCNA WNK3 NDUFS7 GINM1 SELENOW ARCN1 RPN2 HIGD1A YDJC MBIP POLR2I TRMT6 CNPY2 MYDGF LRPAP1 DNAJC10 KDELR1 ITFG1 MLX ERH RSRP1 HSF2BP JPT1 UTP23 RRP15 TMEM179B POLR1G HSPA5 OIP5 RBFA HNRNPK CAMTA1 DNAJB11 COXFA4L3 PSMB6 DR1 GTF2H3 AGTPBP1 GPATCH4 SPRYD7 ARID4B POLR3K SPOPL H2AZ2 RPAP3 H1-1 CFAP97 ZNF232 ACSL3 NOL12 RAB7A FPGS ACTB MYL6 FKBP2 ELOC PCNA DNMT1 EHMT1 CCDC73 CKAP5 M6PR PSMD7 TFB2M ESCO1 HSPA1A MTRFR AFMID CBY1 NICOL1 TLE3 IQCB1 NAMPT MRPL20 BIRC5 SOHLH2 UHRF1 RNF5 VPS35 TMEM141 PPA1 MAGOH CUTC TEX101 TMEM242 SPCS3 NDUFAF3 CCT6A SRSF2 IFT38 NUF2 TOP1 SMDT1 SNRNP25 MAT2A FABP5 MLF2 VBP1 PET100 SMC5 HELLS TALDO1 STK4 CDCA4 VPS28 EXOSC7 PSMD11 ACP2 RSPH1 HMGN2 GGH RECK NOP16 COPZ1 TOP2A HDDC3 ATP2A2 MRTO4 LARP1 ATP6V0B NPC1 SSR3 PRSS21 EMC7 TSEN15 IARS1 MRPL52 ANKRD54 DTYMK RNFT1 THAP12 ZDHHC4 KLHL15 DPM1 ACTR3 STK25 USP14 OTULINL WBP11 POLR2B GLG1 ACTL6A BLOC1S2 PDE6D ASF1B PAPOLA TMEM80 TMEM38B REC8 MKRN2 OCIAD1 SNX11 CTSA NAXE EIF5B CETN2 PAIP2 YY2 E2F4 PRPSAP2 TCTN3
Column: 41422_2018_99_MOESM11_ESM.xlsx-GENE-Supplementary_information_Table_S3_Lists_of_Genes_that_Showed_Differential_Expression_Patterns_during_Germ_Cell_Transitions
Caption: p-value < 0.01; |logFC| > 0.25 identified differentially-expressed genes (Fig. 3c; Supplementary information, Table **S3**)  Supplementary information, Table S3

Genes (788): RALBP1 CHEK2 AATF MYOM2 DCAF12 TLN2 PLPPR5 SOX4 RPL8 TNRC6B ITGB1 THYN1 ZBTB20 KPNA2 AGGF1 EIF3H TSPAN13 RBFOX3 CLASP1 SLC25A1 DNAJA1 RPS3A AKR1B1 TTLL1 CHD5 CPEB1 HSF2 ATP5F1A LANCL2 PRKX ANXA11 BNC2 ERI1 PABPC4 SH3GLB1 SNAPC2 LPIN2 LY6E RAP1GDS1 BOP1 TOLLIP ETV5 GLUL HNRNPDL TLE5 FAM174C MRPL41 AK4 RPS23 NEDD4L NAA60 AKIRIN2 ROCK1 RPS16 PIAS4 ITPRID2 PARD3 RPS24 ZFAND3 RPLP1 PALM ALKBH7 MEX3B SPOCD1 THRA CUL4A MYG1 MAP2K7 SMARCE1 MTPN RGS14 JAK1 RPL19 VPS26B CCDC144A KCTD13 CERS6 ID4 RPS27 PFDN5 RARS1 PPP2R2D ZCCHC2 PRDX6 FHL3 YWHAB MCUB FTH1 SELENOP BAMBI LDHB RBMX2 RYK MRGBP PPM1J TOMM34 PDK2 RPL30 FGFR3 IGSF10 COTL1 CHPT1 ATXN1 BTF3L4 DPPA2 CCDC112 USP12 PSMD14 CSRP2 BAG3 TECR GNAL PABPC1 RBMS1 ZNF462 ID2 WASF1 FSD1 MGST3 S100A10 GNB2 CBR1 GTF3A MXD4 IDH2 NOC4L RPL6 RPS6 HDAC2 RNASET2 EIF5 UACA PHF21A EPB41L3 ST13 DPYSL2 RAB3IP YPEL2 CDKN1B PNRC1 HSPA4 EEF1B2 SGF29 CIB1 EPC1 SERPINE2 ASNS ALKAL2 DUSP4 KIZ NDUFAF6 HSP90AB1 TDRD3 PBX1 BAZ1A APPBP2 ECHS1 BIN1 CCDC91 BLMH MDFI S100A11 HSPD1 MT-ATP8 RGS17 CD55 GPX4 MIDEAS KRT8 RPL13A SLU7 TDRD1 SEC63 HINT1 ZRSR2 SURF2 C1QTNF4 WWP1 RBM25 INCA1 DEDD2 SKAP2 CEP131 ZNF518A HEBP2 NDUFA1 SLTM CACFD1 MCUR1 ARID4A LYPLA1 ADAD2 ZNF516 LRRFIP2 VPS26C NUDT7 HACD4 BBLN REST SUMO1 ANXA5 CRIP2 HSP90AA1 OFD1 VAT1 CAMK2G PRR5 TMEM14C SDC2 CD47 XAB2 ARID3B EMC3 MROH6 TMEM14A TPBG BAIAP2 PIWIL4 USP11 UROS ATF5 NKAPL TAF9 ANKRD12 FAM43A CTXN1 HES1 KCNQ2 ZEB2 DLK1 PLEKHA1 DDX5 TCF4 C19orf53 PRKAR1A CRTAP RAC1 OPTN PTPA TFDP2 NUCB2 GALNS PCSK1N NUDT14 TNNI3 CALHM6 RGS10 SMS ZNF322 IRX2 DBN1 SIAH2 ATE1 HAGH LENG1 BRD4 RPL11 RAB5C ZNF148 NFIB FGFR1 SETD5 STK31 ADAMTS6 NEK6 DNAJB1 OTUB1 RPL4 RNF130 MRPS6 RNF146 PMAIP1 ENHO C15orf61 GRN GNAS YBX3 RPL17 GPX1 KLF7 EID1 LARP1B INTS6 RPL5 TAF7 ALKBH5 RPL9 TKT GGNBP2 ECI2 MIF4GD GTF2I PFKL ATIC RRBP1 C19orf84 RBMX ASZ1 RBBP7 COPS4 NACC2 NDUFS4 UPP1 SRP14 RPL37A MKRN1 GPI HPS4 DMAC2L SMARCA1 CCDC172 RPS10 ANP32A RSRC1 IFT88 UBXN6 SERP1 CCDC117 BNIP3 TTC9C PPP6R1 CLTB A2M MED19 ZBTB43 HSPH1 ELAVL2 FERMT2 CSDE1 FOXP1 NEIL2 BAIAP2L1 EIF3L CITED2 BAG6 SMIM19 COPRS EGR4 NPB NANOS3 DLX6 HOXC9 DACT1 BEND4 OGFR POLRMT ADAR TJP1 RPL35 MRPL47 CEBPB RHOC UBE2D3 SHKBP1 SHOC2 PTOV1 HOPX GNAQ PCMTD1 ROR2 KDM2B UBE2H MYL12B TPM2 JUND RACK1 APBB1 NUDT4 PHGDH NDUFB6 SSBP3 TFAP2A CDC123 ARRDC4 PLEKHO1 LYSET PIP4K2A CADM2 RABGGTA RPS13 CDCA7L DNAJB6 NRG2 PTPN14 DCTN4 ELOVL5 PTPRS CSNK1E TPT1 QKI ASB9 AREG IRF2BPL TSSK6 FAM25G KLHL23 MLLT3 LY6H AP1AR SUPT5H SAP18 NFIA DDX43 CHTF8 RAD23B CBL SERINC5 PDCL3 TCEAL4 MT-ND4L FOXP4 SERTAD3 TCF3 ISG15 MYO10 BBX FTCD MCRS1 SIX1 LTBP1 DLGAP4 SMARCD3 RPL22L1 HEY1 C12orf75 PSMF1 CD74 RPL38 LARP7 SLX9 NPW SLC25A6 SLC66A2 DUSP6 GABRB3 RPL27 RPS20 DNAJC15 PLPP2 ALDOA SAMD11 PAK4 SLC25A31 RGS2 NOP53 CAST VGLL4 RDX REEP2 ZCCHC10 BRD2 RBKS COBL CCDC106 OSER1 AK5 DPPA4 RPS7 TMEM219 PSIP1 TCEA1 SAMM50 SSBP2 TPI1 ARFGEF1 RPL37 GFRA1 CERT1 PSMB1 SERPINI1 TUBB HCFC1R1 YBX1 KAT6B SOCS1 EAPP RPL10 KLHL35 ZFAND2B COPS3 MRPL37 CCDC92 PLPP1 RAB6B APBA2 ANXA2 RPL18 VIM HABP4 RPL13 NTHL1 PRKAG2 BRD10 RPS3 ZFP36L1 ATP1B1 STX3 DCAF4L1 TCF7L2 MAP1LC3A SMARCB1 C6orf62 TMEM63B ELOVL4 NINJ1 DOCK8 KMT2C GYG1 RHOXF1 LMO4 ID1 HMGB3 PODXL2 HENMT1 HNRNPH2 TLK1 STXBP3 MYCBP NAALAD2 PLEKHA3 CHD7 PALM3 ZNF106 UBA52 ZNF428 ASPSCR1 DUSP5 CTSF DAZAP2 FIP1L1 SPRY1 LIN7B CNN3 IGF2BP2 TLE4 IGF2BP1 NUDT11 MSL3 MGAT4A HBP1 PKM RPS28 HLA-A MRPL36 FHL1 BLVRA ZFAND5 SCAMP2 TUBA1B ISL1 CEBPD SBNO1 KIAA0232 SFMBT1 PIP4P2 ZC3H13 RPL21 PAGE2B CEP85L GOLIM4 GSK3B BFSP1 RALA C1QBP NAP1L1 RHOBTB3 CCNJL SRP54 RPS5 PRPF6 PTTG1 PAGE5 SERINC2 PCM1 DGKD HSF1 EYA2 PHF8 RPL39 UBA1 SMAD9 RPL29 RPS25 NFKBIA RAB20 TMEM123 MEF2C SPSB3 NEK1 NANOS2 RPL32 RPL24 RALY CNTNAP2 PPP2R1A ATP5PO LMO2 PCLO SOX17 RPS19 AGBL5 RAD21 YPEL3 MAPKAPK2 IFI16 UGCG SMAD1 DYRK1A FST EEF2 TUBA1A MRPL2 ACTR8 UXS1 METTL5 EIF1 RPL3 UTF1 PDCD7 RPL35A FKBP8 SESN2 STK24 ACTN1 LRIF1 FAM162A VIPR2 GKAP1 GOLGA5 EIF4ENIF1 TADA3 KDM1B SPI1 CHN1 DTNB RPL7A DYNC2I1 SYNE2 CIB2 EXOSC9 ME2 KAT8 TLK2 KRT18 CLN6 MDH1 AHSA1 COX14 GMPS SF3A2 FMR1 SRGAP1 RPS4X MAGEB16 AIG1 MRPS5 PRXL2C BOK IRF2BP2 CD164 STRN4 TDP2 SSRP1 PEX13 RPSA DMAP1 GAN CNN1 GSTZ1 SOD1 RAB4A HSPB1 TSPYL5 MRPL54 PIWIL2 CSNK2A1 KANSL1 SCT RPL12 ATP6V0D1 PTRHD1 PHF6 ZFAND6 SATB1 CIBAR1 LRRC42 CCNI LCA5 NDUFV1 PHIP ATG4B TATDN1 SERPING1 SRPK2 ACADM MFF CAMK2B RAC3 ZDHHC21 UBB RPS18 MIIP BTF3 RAB11B GAPDH MAGEB2 STARD10 TIMMDC1 TANC2 MRPL28 TXNIP KIF3A CNOT3 USP42 TEX12 BMPR1B LUZP4 DSTN MFHAS1 RPL34 IGLON5 NHERF2 RPLP0 CCT2 GCC2 HMGA1 CTNNBIP1 DRAM2 RPL23A WIPF3 CLEC11A SYCP1 ATP1B3 MAGEC2 RPS15A ATP9A COMMD3 EIF3F JARID2 DNAJC1 MYO6 ASCL2 NCOR1 ADRM1 CCDC12 OXT LBR DLX5 CCT4 ZBTB16 CAPRIN2 TTC39C RNF214 CDC34 GUK1 PEDS1 KDM7A SF3B2 AKAP13 HEY2 AIP RPS12 ZNF236 CDK17 PSMB7 RPL14 RPL26 OGA KRAS ARL3 DND1 FARP1 COX5B PKN1 GCNT2 SCARB2 ANKRD37 ASNSD1 L1TD1 BUD31 DEAF1 AZU1 RPL18A RBP4 GPR137 ST3GAL4 GADD45GIP1 SPTAN1
Column: 41422_2018_99_MOESM11_ESM.xlsx-GENE-Unnamed_1
Caption: p-value < 0.01; |logFC| > 0.25 identified differentially-expressed genes (Fig. 3c; Supplementary information, Table **S3**)  Supplementary information, Table S3

Genes (1054): DUT TM2D1 SLC39A1 INCA1 SELENOK ALG13 NARF PHIP CCNB1IP1 RBM6 PSME3IP1 MCMDC2 MACF1 PALB2 SAMD4B MTMR9 RBMXL2 DCK ZNF622 SPDYA MAGEC1 UBR4 LYPD4 NRIP3 ANAPC7 NSD2 TOP2B ZPBP2 VIRMA C2orf69 FAM9C GART COL17A1 MNT ACER3 KNL1 RAD9B PARN SERBP1 ANKRD31 CLGN NAA30 PPP4R4 TRAFD1 SLC35G2 PTPRN2 PHYHIPL CENPL ANKRD12 AADAT PKMYT1 VCX3B SRBD1 KIF18A DNAJC18 TMEM116 CDKN2C ZNG1A RCN2 CCNB3 FEN1 SLC25A33 MOB4 BRCA2 IQCH TGS1 ZNF652 SLC39A10 ANKRD36B SLF1 MAGEA10 GTF2H2C HSPA14 USP9X GOLGA2 AP1S2 DDX42 BIN2 PLGRKT METTL14 ATP6AP2 TSC22D2 KRIT1 CMAS CNIH4 LCA5L PRDM9 REL PPIA GDE1 PTPRK PDP2 MSH4 ATP11C DRG1 UBE2T ESCO2 FAM9B EEA1 TOP2A FRA10AC1 NASP JOSD2 TAF11 CHD9 ARIH2 GPN3 TEX15 OFD1 TRMT10A PEX1 HORMAD1 ISCA2 MFSD11 DAZL LNPK PHLDB1 KDELR1 ATG3 DPEP3 TSPAN3 TCTN1 HLA-C HDAC2 PRM2 THOC2 NUDCD3 POLE HDDC3 PAX6 IFIT5 CHID1 PARP12 AUNIP NSD1 LUZP1 SUGP2 TMCO1 NCKAP1 INTS6 TTC3 FBXL20 ACTN4 PDE3B HADHA CUTA GDPD1 PRAP1 TSPYL1 RRM1 KIF21A CPLANE1 SRP14 STOM CENPH DAAM1 HAX1 COX17 SAFB USP37 CBX1 SRP54 RNFT1 RRM2 P4HA1 PLEKHA1 STRIP2 ADCK5 GGA1 MOV10L1 ZNF99 C2orf42 H4C3 FANCA NFATC2IP BUB1B HLA-A CTNNB1 ROMO1 ATR MLF1 SNRNP40 H2AC1 ZFAND5 USP47 NUDT21 ATAD5 BRD8 SOWAHC DNAJC1 RHEB CREBRF MAGEA1 HSP90B1 SELENOT C1D ILF2 CCSER2 CHPT1 MRPL18 MOAP1 KLHL7 VRK1 ARHGAP5 AQP11 PIK3C2A ZNF106 ROCK2 FUCA1 THAP7 NEK2 FLYWCH2 CRELD1 VDAC3 CCP110 TESMIN PBX3 NEK8 RBFOX2 TPTE RB1 ZCCHC8 CCDC90B NPC2 BMPR2 PAGE1 SDCCAG8 MAGEA11 TERB1 CKAP5 CEBPZOS CPEB4 MYT1L NCAPG CUTC AP5M1 ROBO3 TMEM179B P4HA3 TUBG1 BBS7 SIVA1 DCP2 SEC62 CCDC93 ACTR3 SEC11A SMCHD1 TEX19 UTP6 JADE3 HELLS FOXN2 ORC6 CCDC15 DBF4B STYX HMCES CKAP2 PLPP5 RRAGA ITSN2 MROH1 SYCE3 ETFA TIPIN MED11 SFR1 TAOK3 MBD6 FKBP6 DHX40 SIMC1 MAP3K3 LSS BCAP31 OAZ2 FHOD1 GGCT CLN8 TENT4B CEP192 TTC32 ZRANB2 C10orf67 MYEF2 YME1L1 PAGE4 KREMEN2 SYCP3 PDCD6IP TEX12 C8orf88 FZD3 ARFGAP3 ORC2 H1-1 XKR9 ACADVL DNAL1 UQCRFS1 KIF1A IQSEC3 ARHGEF10 ZC3H13 PDE6D MRPL11 ABHD2 LAMTOR3 THRAP3 CTSV WDR6 TMEM80 PCM1 SNX14 CTNNAL1 HORMAD2 OAT TSC22D3 IQCB1 KLHL8 NCOA3 POLN NAP1L1 BTG3 COX8C H1-0 EMC3 UPF3B MT-CYB PDCD7 ISY1 TUBA3E CDC6 EBAG9 IL13RA2 OCIAD1 ZW10 VPS53 MTF2 SF3A3 FAM228A CCAR1 FBXO9 S100PBP STAT3 BOLL SENP1 MMD ZNF257 SAP30 SGO2 CTNNBIP1 SNW1 WARS1 BOD1L1 CRY1 NKAP EPB41 VCX3A COG4 ITCH SDF2L1 LRTOMT MAJIN LRRC41 PRPF18 MAGEB6 ASF1B PRSS21 RFWD3 TEX30 RHNO1 ATAD2 C9orf43 RNF138 MEIOB RAB5IF NDUFS1 PRSS50 GTF2A2 NUSAP1 SPAG16 TPR ATF7IP2 CENPK CLSPN CEP78 POLR1H LRIF1 RNASEH2B PRPF3 LRRFIP2 CHST12 ZNFX1 NPRL3 FBXL5 SCAF11 CALY LETM1 RXYLT1 SNRPB GOLGB1 HIPK1 PPIC FAM9A GGNBP2 UBXN4 ZNF44 RASAL2 USP6 HDAC6 CFAP70 PIGP YEATS4 CMC2 DCAF1 ARPC5 GCC2 ARID2 HESX1 REC114 CLDN18 XRCC6 PRPF40B SAE1 PPM1A VMP1 UNC50 MYBL1 OTULINL BAZ1A NPTX2 VPS29 TIMM29 FANCI ARL5A MYO3A RPL39L CAPZA1 ACAA2 CETN3 C1orf146 PLEKHF2 PPIP5K2 SMC1A SYCP1 TPST1 TRIP13 ZCWPW1 PTK2 KASH5 SLC6A16 SNTB2 ZCRB1 CT55 NRBF2 H2BC11 ARPC1A TAF15 FAM114A2 COP1 ORC4 CKLF MMADHC HIGD1A SYNGR4 TASOR2 NFXL1 KLHL24 RIMS2 PEX5 MARK3 TRIM52 AMN1 TCHH MYO9A TOP1 SKAP1 TEX101 ART3 DSTN MCM8 PHTF2 XRN1 ACSS2 PSMD1 HSD17B4 MAGEC2 ZFYVE16 PKN2 MYOM2 GPAT2 SERPINH1 BUD31 TIMMDC1 TOPAZ1 HIF1A NDUFV1 SPECC1 KLHL22 EFCAB13 TOP3A PSORS1C1 TMEM59 TMUB2 BRME1 PTPMT1 PEG10 SRR RBBP8 EMC7 SMC1B UPF2 GPAA1 GRK4 HNRNPH3 TBCCD1 ANAPC10 TAX1BP1 POU2F2 THOC7 TCEANC2 UFL1 MORN2 TAF12 TBC1D12 SLC24A1 VCX2 ZNF672 CCDC73 HLA-B MPP2 ZMYM5 ZNF541 PLPP1 NFYB TEX264 DGAT2 ATP6V1D CENPN PCMTD2 ZFC3H1 PAXBP1 KDM1A RO60 TIPARP PTGR2 BRPF3 CCDC122 MBD1 ZCCHC17 HMOX2 C11orf65 LTN1 TRIM24 PITHD1 KRABD1 PLBD1 ETFRF1 TMEM38B GTF3C3 EPB41L2 LRRC49 TRIM37 BBIP1 FMR1NB AREG KLHDC2 HSPA13 ERGIC3 MAP3K13 VPS35 ATPAF2 PPP6C PIGS CDADC1 SCML1 GDI2 GOLGA7 GML COA1 NFAT5 PPIG DNAJB11 CDC42SE1 NUP214 CSPP1 ANKRD7 ABCA5 CEP57L1 SLC35B1 CCNC RSKR CCDC18 RAPH1 EYA3 AAMDC DMC1 HINT1 ERBB3 C17orf75 EAPP ROCK1 CENPU CIAPIN1 CDC42 PSMC3IP ZDHHC13 CEP350 C21orf58 DEPDC1 RNF32 PSMB2 PIP5K1A RAB18 U2SURP PRDM7 ARFRP1 PEG3 TERB2 BEND2 ZNF318 GPRASP2 NAA15 RTN3 GAL3ST1 XRCC5 NUCB2 CDK12 IFT88 COX6C ZNF714 FAM229B C11orf58 RAB1A NDC80 GLRX3 DONSON SOS2 BICDL1 DENR PHKB PRSS38 ANKRD36 LIMA1 MFN1 CAP1 PRKACB NRXN2 PIGK CAND1 SLC9A5 KIF5B GTF2H2 RAD51AP2 OTUD6A CNTLN MSL3 RASA2 CYSTM1 SNCA LPCAT2 FIRRM TC2N VCX HERC1 ANKAR TMED10 CCNDBP1 OXCT1 CALM2 YTHDC2 SMC3 LTBP4 SGCE BBS4 IFT81 SHCBP1L CPSF3 BRCA1 LCMT2 HLTF CFDP1 TIGD3 BTBD10 GPATCH8 ELAVL1 BAZ2A FNDC3A SRSF9 SNAPC5 PEX3 IMMT IFT25 KDM5B BBX GIGYF2 PSMA8 HINT3 EXT2 FH UBA5 PNISR PHTF1 POLI SESN3 PPP1R2 NUMB PRIM1 RABGAP1 SLMAP MTCH2 CEP290 RBL2 LRRIQ3 EXOC5 RAD51C NOL8 CCDC144A SRGAP2 KDELR2 MMS22L PDHA1 UQCRQ TDRKH MEIOC PCBP3 ANKRD36C C18orf63 ATP9B UBB POLR2F LACTB PXDN ASCC3 STAG3 TEX11 EXOSC9 PPM1B SLC4A1AP ZNF454 DSN1 KNTC1 FARP2 N4BP2L2 ERP44 CCT6B ASZ1 USP32 TUBB COCH PTPN12 RBM17 ATP6V0E1 KCTD19 CNTD1 TIPE3 CNOT6L IFT57 IHO1 HAUS5 RNF212B CDC25C HUS1B MEIOSIN TMEM98 EP400 VPS37A STK25 KPNA3 DUS2 GGACT ZNF770 EIF2S2 COPB2 MAEL HINFP SPAG7 TRAPPC8 CXXC1 TUBA3D CABIN1 NCAPG2 NUP107 LRRC36 KRTDAP TSPYL2 SYTL1 CT47B1 ARFGEF1 SYCE2 ODF2L CRIP2 NT5C3A DDX1 RIMKLB CPAP JAGN1 YIPF2 HAUS6 GTF2H5 CENPP ANKHD1 UHRF2 GPBP1 STK31 TMEM50B APPL1 SETD9 MED7 RAB6A CCNE2 RNF216 DSEL HPRT1 VCL CTSL YIPF4 PSMD6 TTLL7 CLASRP PJA2 SPESP1 HMBOX1 CFAP119 TERF2IP CDC27 LYST ARHGAP20 PROCR LARS1 BKGD C14orf39 NDUFB6 POMT1 TXNRD3 MAPDA PRPF8 CCDC172 SPO11 APMAP ATRNL1 SPAG4 ERCC4 TMF1 CNTRL CHGB THOC5 MED14 DYNC2H1 UBE2F P3H1 MAP1LC3B MED8 MTFR1L RBL1 DCTN5 SAR1B HMGB2 PSME2 SEC22A ARFIP2 SPCS3 YWHAZ KRAS DZIP3 FBXO47 STAU1 MYDGF EIF1B NIPBL UBA6 SYCE1 AK9 CEP15 KMT2C HOXC6 CATSPER2 MTRFR SUPT20H KHDC1 DNAH14 TEX13D MPC2 ME2 TMEM147 FAM241A ERRFI1 PARP10 HOOK2 RC3H1 SLC16A1 IFT20 EHBP1 RFC4 GLCE FAM216A ZBED11 SDR39U1 TLK2 IGF2BP1 TXNL1 RNF34 PGRMC1 ZNF446 PRPF31 RHOT1 ZPBP EIF5B EID3 HSP90AA1 HSPA2 CPT2 COXFA4L3 CYP20A1 C6orf136 MPC1 SUCO MTFR1 PAK1 SETD2 USP42 VASP LY6K MTMR14 WNK1 STXBP1 TAF7L ACBD3 CDC45 FBXO25 EIF2S1 ATP6V0D1 POLA2 TPX2 C5orf34 DIP2A PCBP2 RNF141 ATP5PB PPP4R3A LZIC LSM14A CCT3 HSF2BP C15orf40 SPATA22 HCFC2 PARP6 HOXD8 STXBP5L PCGF6 RAD21L1 MXI1 SETD5 TIPRL MAGEA9B CCDC178 SYCP2 PHAF1 MDC1 SH3KBP1 FBXO5 H2AX SERINC3 DMRTC2 MEI1 GALNT11 IER3IP1 M6PR FBXO11 ACTR10 UBE2D2 ATPAF1 EFCAB7 SHOC1 SNX16 WASHC3 CEP170 LDHC GBA1 ARGLU1 GINS2 HP1BP3 RIC8A RPA4 CCDC181 LTA4H DYNC1I2 C5orf47 TUSC1 EPS15 NOVA1 ATXN2L ERO1B CCDC171 PTGES3 CFAP300 RAB41 DYNLT2B TASOR EXOC3 HFM1 HYCC1 PSPC1 NUP88 DDX24 MTRES1 KMT5C YTHDF2 NKAPL MACO1 SENP5 DNAJA2 RCOR3 CTNNBL1 CCDC152 ANKLE2 CALCOCO2 CCDC88A AKAP8L TMEM97 ARL1 PHF8 CDC50A PAGE5 GPANK1 NSRP1 PPP6R2 TLCD1 SVIP HAUS3 LRPAP1 POLK DENND2C RTCA RALGPS2 RACGAP1 CES2 TESK2 SGSM3 NEK1 DPH7 CCDC47 SLC35F5 TAF4B PTPN4 PXMP2 ATP6AP1 RBBP7 MED13 EAF2 ABRAXAS1
Column: 41422_2018_99_MOESM11_ESM.xlsx-GENE-Unnamed_2
Caption: p-value < 0.01; |logFC| > 0.25 identified differentially-expressed genes (Fig. 3c; Supplementary information, Table **S3**)  Supplementary information, Table S3

Genes (998): RPL18 IMPDH2 TAF1D UBE2S ADISSP QDPR SLC39A4 XPC ACTB R3HDM2 FKBP8 AIP SLC25A6 UQCC2 RBPMS2 ALKBH2 SMARCA4 ZFP90 AIMP2 GCSH AKAP9 EEF2 PTOV1 SPACA9 NENF ASB9 EGFL7 PIP4P1 DCAF4 NME1 VGLL4 RIOK1 TGIF2 RILP NIFK ADSS2 UBA52 COX5A CYC1 MAEA NDUFB11 IFT54 NDUFS6 SMC6 HECTD1 DYNC2I2 SUMO3 RAD21 ECH1 ATP6V0B CCDC24 NDUFB9 RRS1 DCTPP1 RSPH1 DNAJC9 NDUFB2 ARPC2 MYCBP2 TMEM14B MCM5 C12orf75 RPS11 CCDC124 NOC3L FUS SARAF EFTUD2 CENPF RPL13A PFDN5 ERG28 EXOSC7 UBE2V2 CFL1 RPS14 CDC5L KRT10 SS18L2 PSMG3 SNAPIN PLPP2 POLR2D ATP5MK SF3B1 NDUFA12 YWHAB COX6A1 NDUFC1 GNB2 GPATCH4 UBL5 RPS15A RBM3 YRDC ELK1 MYG1 FGFR1OP2 SDHAF3 CDCA5 MED4 CAPZB BBLN PRELID1 RGMA POLR2J PLEKHB2 RPL24 HDHD5 NDUFAF8 KNOP1 TEDC2 EBNA1BP2 BAG6 LTBP3 NMT2 SLC20A1 DMRT1 E2F6 WDR18 RPL26 BEND4 NDUFA11 RRP9 GTF3A MIEF1 ATP5MC1 CSTB HNRNPA1 NOL7 CCT7 BOP1 UHRF1 TMEM219 POLD2 RSL1D1 CRIPT LAPTM4A SEPHS1 HDAC5 CCNB1 EHMT2 RPL36 TTF1 LEPROTL1 HDGF ATP5F1B ADH5 ATP5ME CCDC107 RPS17 ELAVL2 RPS16 CDK2AP2 C22orf39 NTMT1 YWHAE MAPK6 PPP1CC SHARPIN DDX27 NICOL1 NEFH SIRT7 CSTF1 DYNLL1 RPL23 HMGN2 RAN H2AZ1 KIT VMA22 LENG1 MAPRE1 ECI1 HINT2 GCNT2 REC8 ANTKMT SET BRK1 MRPS34 UBTF RESF1 MAP7D2 ERCC1 TRAP1 RACK1 PTS SRA1 C2orf76 CARD19 NOP56 IRF2BPL SPATS2L RPL10A RPL15 EEF1B2 THOC6 TUFM PLIN2 CACUL1 GLRX5 DCAF7 ADPRS SPIN1 MRPS7 RPL18A SDC2 MDH2 UBXN11 RPS19 EIF3K APEX1 MRPL4 APC CCDC85B BCLAF1 ATP5MC2 NOC4L FTH1 KLF11 DBI ZBTB24 GSE1 CKS2 MGMT CCT6A PSME3 GIPC1 CRK NME4 ATP6V1B2 CCDC137 MIIP RBM46 MIER1 ZFP36L2 POLR2I PRKD2 CDK11B DEK SNRNP25 ARPP19 TTLL1 UQCR11 RPLP1 UNG PTP4A2 MCUR1 TPT1 DGCR6L METAP1 RPLP0 HRAS CCNA2 MTDH ZNF296 MRPL55 RPS7 TSEN2 RRAGC ATP5F1D KLF5 RPL12 CHMP2A GET3 POLR3K RPL36A PRRC2A UQCC5 RCC2 TMEM256 ASPM EIF4EBP1 RNH1 MRPL14 DRAP1 SURF1 NABP2 LARP1 ATG14 ACTL8 ARL6IP1 PDIA6 NMRAL1 WDR74 TRAPPC1 TBL1XR1 HOXB7 PRDX1 ARL6IP6 PTGES2 ARMC10 AFMID ODC1 NDUFAF2 HSP90AB1 SURF2 CBY1 POLR3H PTK7 METTL1 MRPL12 DPCD AHCY TOMM22 POLR3G SRI DALRD3 COPZ1 RPL37A LRRC59 RSL24D1 ZBTB44 BABAM1 NAA10 RPL27 MKI67 PTMA PSIP1 CCDC12 POLR1G RPL39 STAT1 SAP18 SSR1 SPATA33 ELOB CTPS1 NR2C2AP HSPA8 CDC34 RPS21 RPS20 NDUFB10 EMG1 TMEM223 NDUFV2 CCDC6 H3-3A HMGN3 ANP32B TLE4 GNL3 GRSF1 MAP1A NAMPT PPAN RPL11 KCTD5 PSENEN AP3S1 RPS2 DCAF6 HTATSF1 NOC2L PSMB3 FOXK1 CISD3 RPS15 AP1S1 SNRPE PABPC4 PNMA1 ZNF516 RPLP2 C1GALT1 PARK7 RCAN3 LAPTM4B RNF2 AGTRAP SELENOH NDUFAB1 BIRC2 PGK1 ARL16 SAMD1 PARP16 COPS6 PHB1 RRAGD ETV7 TUBA1B TXN MIF SMYD2 UBE2I NDUFB7 RNF5 B4GALT3 ARL6IP4 CD46 JAK1 SSRP1 INTS10 HMGA1 APP RPL4 NARS1 KCMF1 NBN RPS13 MTCH1 RPL37 SSNA1 CBX3 PEBP1 SMIM26 ESX1 COPRS SLC25A37 FBXO21 COMMD6 MYL6 ATAD3A RPL7 NDUFB4 DESI2 PSMB5 PSAP GAGE2A ADRM1 RPL14 POLR2E TMEM183A CPVL JARID2 FXN ELOC SOHLH1 FAU AURKA NDUFS8 COPS8 SHTN1 TSLIG3A PGAM1 NTHL1 GCAT QTRT2 NPM3 POLRMT ZFYVE21 XPO5 RPS3A PSMC5 RPL41 MBD4 RAB40B EFCAB14 ACTG1 CD99 SRSF6 HCFC1R1 PAK1IP1 AP2S1 NEDD8 SEC61G MIB2 MRPL41 SSBP4 CST3 NDUFA8 FAM174C ZNF428 YY2 GSTP1 NAXE ATIC ITGB1 GMCL1 SHKBP1 PTPRF CDT1 SUDS3 PRP4K ENO1 TRAPPC2L BRMS1 CDCA7L SUN1 BRD2 COX6B1 KRI1 RPL31 TXNDC17 TUBB4B KRTCAP3 GAGE1 DCAF13 PREPL STAMBP DKC1 DSCC1 RPL30 WDR48 RPS10 CALM1 MANBAL KLHL15 SERF2 OST4 PODXL2 PELI2 AKR1A1 TRAPPC6A NDUFA1 UBR5 IMP3 RPL32 HNRNPD CSDE1 CD63 GGA2 SORL1 GCNA GTPBP4 PTTG1 TGOLN2 TLE1 SIGIRR LMO4 TSNAX EDF1 COX4I1 TMEM106C ACLY TOMM20 RPS25 LSM4 RPS26 EXOSC5 FDFT1 RPS29 TRMT112 EIF4A3 PARP2 MESD SNU13 COXFA4 EEF1A1 STX2 COX20 PEPD TOP1MT GCFC2 HMBS RPE CDH2 RPL19 IFI27L2 OTUD4 PTTG1IP COPE SPRING1 ASF1A COMMD8 SMIM7 ASPSCR1 CCDC112 HSF1 EPB41L5 DPH2 SVBP NME3 HMGN1 PLK1 SSU72 RPL9 DNAJA1 KIF9 MIEN1 ATP1B1 MFAP1 ASAH1 CD9 DMRTB1 FBL IQCE ERH COPS5 UBE2E2 RAC3 DCAF4L2 FTL RPS8 NUCKS1 HSPA1A NUDT1 PPIL1 HBQ1 MCM7 STIP1 APRT RPL6 SETD3 CXADR PAK2 RPS9 SOHLH2 RHOB POU2F1 TIMM17A WDR77 VPS28 PNO1 PSMG2 G3BP1 MYO1B IFI27L1 SMS MLX RAB22A PNKD UQCRB LTAP1 TSEN54 METTL26 PPP1CA ZNF593 LSM2 ELOF1 GPC4 RNF10 MCRS1 AHI1 BEND7 GPX1 LSM8 ETFB TSR3 CNFN MRPS18C PGP SELENOW MPG TAF9B ANXA11 EIF3D H3-3B RPL13 MRPS23 BCL2L12 AGAP1 EIF1AX RHBDD2 ARL2 ROGDI CLN5 EMC10 CAMTA1 PFN1 MZT2A CFAP53 PRXL2A RNASEH2A PRMT1 MICOS13 RPL27A FIBP CTAG2 TIMM13 HOMER2 ATXN3 CCDC25 CCDC34 MPLKIP CDK6 LY6E PPP1R14A EIF3I GAPDH MYBBP1A MRPL57 RANBP1 HSPE1 PRR13 GNL2 DNAJC3 CIRBP DPP7 MRPS18B EEF1D USP3 TBC1D7 NOP10 FKBP4 NELFCD MTA3 CMC1 NUDC PSMA7 RPS27 INO80C CISD1 PIM3 RPS12 ATP5MF POGZ ALDOA GFUS COPS7A BARD1 KARS1 C20orf96 HMMR CPNE7 NFE2L2 TPI1 CKB TXLNG COX5B MARCKSL1 PREB MMP24OS CCND1 NDUFA13 USO1 SBNO1 RDX FAM32A SOD1 ARHGDIA PDLIM1 PDCL3 CACYBP DYNLRB1 RPL35A CCDC88C MRPL32 GNG12 NDUFA3 TUBA1C SIPA1 POLR2A BNIP3 ATP5F1E INSIG1 OTUB1 MRPL52 CBX8 TMEM9 PIGX LYRM4 TIGAR NT5C MZT2B LTV1 COMMD4 RPS6 USP14 UBE2E3 GAMT MRPL1 MRPL51 ATP5PO RPL5 SOX4 SRM POLR1C LUC7L3 LAMTOR4 PHF13 NEIL2 USE1 CBX2 LSM3 SNF8 MYBL2 DNPH1 RPL38 SYNC PAFAH1B3 NCBP2 PARP1 MSH6 UAP1 STRN4 HGS BYSL G6PD TRAPPC4 RNF145 RNPS1 ATP5PD LSM10 RPL34 NDFIP1 TMPO USP7 MBTD1 C19orf53 ABCF1 TLE3 CEBPZ CKS1B MRPL36 HSPB1 SF3B2 YIF1A HACD2 TMEM160 UBE2E1 DPY30 MRPL15 CTBP2 PPDPF TWF2 TFB2M TBCB CLOCK RNF168 SNX3 NFIC PTRHD1 TUSC2 CSNK1G3 ZCCHC10 UCHL1 LSM7 MYL12A THAP1 HES6 ARHGEF26 RPF1 JKAMP SRSF12 SSX2IP DRC11 ENOPH1 CLPTM1L SRP72 DIXDC1 FARSA HOXB4 KPNA2 AKAP11 RPSA GOLM1 ANP32E RPS24 RPL28 SEC14L1 PTBP1 RHOXF1 PET100 GADD45GIP1 MRPL54 PPP2R2A MAGOHB PDCD2 PNPLA2 NR6A1 PRDX5 RPS3 HNRNPF SH3BGRL3 MAP9 SMARCC1 NUDT16L1 CTTN RPIA RPS19BP1 DHPS SDAD1 MRPL20 PFDN2 PRAME TXNDC9 PSMD4 GIGYF1 CIAO2B EI24 TNRC6B SLC52A2 TIMM10 MAP7D3 C12orf57 TAF6 GOLIM4 EGLN2 CTSH RPL29 RPL35 WDR1 PTPN2 RPS28 NUDT3 MRTO4 SRD5A3 NOPCHAP1 IPO4 DLL3 MORF4L2 TMED1 ATP5PF GNG5 AURKAIP1 UQCC3 PAPOLA MBTPS1 JTB MTA1 RPL10 UBXN8 HOXB3 BAZ1B NAB1 NOP16 KCTD20 SLC25A5 NACA UQCR10 AGPAT2 HIGD2A MCRIP1 CCT5 SLC25A11 SLIRP UBN1 ZNF766 EIF3G RPL8 NDUFB1 EIF4A2 CFAP97 TMSB10 FPGS PLEKHJ1 MCRIP2 PHPT1 HNRNPDL PNMA5 TEAD1 RPL22 SMAD2 PSMG4 SLC75A1 CHD6 DUSP22 HSPA9 HSPA1B BRD3 FEZ2 NUP62 PPIB MAGEA4 TMA7 FHL1 POLE3 UBE2C CKAP4 RPS18 OAZ1 NDUFA2 NOL12 BRI3BP ACTR2 RPL23A IGFBP2 ANAPC16 ISOC1 DLK1 COPS9 FAM219B IDH1 TXNL4A NT5DC2 PPP1R14B MCM4 LSM6 TOMM40 EIF1 BSG TPD52 NHP2 SAP25 TADA3 YBX3 S100A10 RPL3 C9orf78 STUB1 DYNLT1 LRRFIP1 RPS23 DUSP14 GGH POP7 VPS37C TECR NIP7 AKTIP RASSF3 RPL7A POLR2G
Column: 41422_2018_99_MOESM11_ESM.xlsx-GENE-Unnamed_3
Caption: p-value < 0.01; |logFC| > 0.25 identified differentially-expressed genes (Fig. 3c; Supplementary information, Table **S3**)  Supplementary information, Table S3

Paper: PMC6274646 (part 1 of 5)
